Paper: PMC9822106 (part 91 of 178)
Source: Rummagene, which extracts columns of genes from supplementary tables. Genes are given as human symbols even where the study used another organism, and not in the table's order.

Column: pcbi.1010761.s009.xlsx-Epi_GEMs-V2632
Genes (44): USP7, MSL1, USP25, MYO5A, CHRNB1, KCNK5, SH2B3, GRK3, STEAP2, PTGS1, PARP12, SULT2B1, NACA2, ZNF678, CYP24A1, COL4A1, DLL4, NBPF14, LIF, SYNPO, TAOK2, LMTK2, OSBPL5, RNFT1, FAM24B, TTC32, MYL1, ETV2, PRR7, MARF1, SMAD5, BLOC1S6, ZNF335, CFAP410, NABP1, MT1F, MILR1, UAP1, OTUD7A, ZNF518A, ATG16L1, PELI3, KLHDC4, PDLIM4

Column: pcbi.1010761.s009.xlsx-Epi_GEMs-V2633
Genes (44): PPP4R3B, RHCG, BRWD3, SYNPO, RIC8B, NPAT, ATP7A, SH3BGRL2, GTF2IRD2B, PGAP3, GALNT7, ANAPC1, RND3, DNAJC16, ZNF776, PRRT3, USP10, NLRP1, IGSF8, SRGAP2, HSDL1, CIPC, NPEPPS, ZBTB4, TADA2B, MTM1, GZF1, CSAD, GCC1, ZCCHC8, ZNF529, SLC25A30, TPK1, FAR1, OSBPL10, COL4A2, ORC2, KLHL28, GABPA, TRIB1, SWSAP1, CENPL, MIDEAS, MAVS

Column: pcbi.1010761.s009.xlsx-Epi_GEMs-V2634
Genes (45): DAPK2, SENP7, MLYCD, VPS9D1, METTL22, HIVEP2, BLM, NOMO1, CD70, PGGT1B, CES2, ZNF354B, ATP6V1A, CXCL11, LRIF1, PHF6, FAM193A, AXIN1, NPW, GPATCH1, RNF141, SLC31A2, FNIP2, ZNF212, YBEY, PRKCA, ZRANB1, DBF4, TTLL4, ALPK1, DHRS3, ATG14, ZNF14, SUSD1, ZRSR2, FOXO3, CCDC186, PYROXD1, MTMR12, OCEL1, ZNF502, PCGF3, ADH7, TCTA, USP7

Column: pcbi.1010761.s009.xlsx-Epi_GEMs-V2635
Genes (45): STAT6, TFPI, CH25H, ZNF770, ZNF419, HARBI1, CUL5, SOD2, TUT1, GOLGA8B, PARP12, USP24, SNX22, MMS22L, ZNF143, ZNF790, AKAP5, CYP2R1, SERPINE2, ZNF585A, RBM26, KRT6B, ZC3H7A, DPF3, VPS33B, BAZ2B, D2HGDH, UBE2V1, ZNF785, NAMPT, RASA4, NKAPD1, TMEM176B, HEATR5B, BEX2, RPTOR, ZXDA, GPCPD1, TRIM5, KRT17, GATAD2B, TLE1, WDFY4, SPRTN, CTBP1

Column: pcbi.1010761.s009.xlsx-Epi_GEMs-V2636
Genes (45): ZCCHC3, ZNF148, RIN2, ATP6V0A1, PROSER1, CYP4V2, TRPM2, SGMS1, PNPLA8, RSAD1, C9orf72, GABPB2, DHX34, COL10A1, ZNF419, SPTY2D1, ST6GAL1, PIGG, CHERP, TENT5C, KLHL3, ACLY, ABHD18, SLC51A, ENO3, S100A9, PPP1R12B, EEIG1, BAG3, PHLDA1, AHI1, BTG1, KAT6A, RB1, SYS1, SMG6, HNMT, CEMIP2, ZC3H18, IGFBP7, ASS1, TAF1, CAMK1D, TNFRSF21, TNNT1

Column: pcbi.1010761.s009.xlsx-Epi_GEMs-V2637
Genes (46): PDK4, FXYD3, RFX7, SNIP1, CUL9, SH3BGRL2, CLDN4, TMEM209, AP3S2, OSBPL10, SPRR3, TRAFD1, DUSP22, MBNL3, LIMK1, PRDM1, CYGB, TNFSF12, ZNF200, ALS2, SHISA2, ZBED4, CSAD, NUP107, DHFR2, MPHOSPH9, CASC3, MED23, RESF1, LGALS3, TM4SF1, TXN, ADCK1, H2AX, FBF1, IRF7, GAB3, BRWD3, ZSWIM1, PTPRE, ZNF350, LMTK1, PCNX1, FMNL3, GADD45A, GPNMB

Column: pcbi.1010761.s009.xlsx-Epi_GEMs-V2638
Genes (44): KDM3B, ANKRD27, TMEM164, ELK4, ACAP3, IGHMBP2, MAP1LC3B2, DIABLO, SFRP2, ECD, TMEM161B, STAB1, KLRD1, ZNF585B, FOSL2, RETREG1, TASOR2, THUMPD1, MLXIP, ZNF14, CD6, RCOR1, PDE4A, ELL, PUS10, ACOT4, DHX30, COG2, RETREG3, METTL18, LMCD1, PKIB, ZNF440, SPAST, DGCR2, WDR5B, PDZD8, HDAC9, LGALS1, ADPRH, C17orf67, H2BC21, BLTP3B, RHBDD1

Column: pcbi.1010761.s009.xlsx-Epi_GEMs-V2639
Genes (46): FNDC1, ABCD1, C2CD5, FBXL3, RASSF3, RUBCNL, MBD5, SPIN4, PIM2, OCEL1, NFATC2IP, RHEX, OBI1, GBP3, MMS22L, SORD, ST6GAL1, ERMAP, CHD3, TC2N, SP4, C2orf76, CKM, APOBEC3D, TRMT10B, PRKCA, MDM4, LATS1, DNAJA4, CCL3L3, SFN, DENND4B, RHOQ, ZNF77, RPGR, HARBI1, PRSS27, GPRIN3, SLC25A38, TFRC, ZFYVE16, MAFB, ALDH1A1, KLHL26, DUS2, SLC35E3

Column: pcbi.1010761.s009.xlsx-Epi_GEMs-V2640
Genes (45): MYC, ZCCHC2, ZNF395, NEDD1, DHRS9, POLK, PGBD2, LIPH, CCDC191, TRAK2, TMEM106B, GTPBP10, RAP2C, RASGRP1, AMN1, LAMA3, PPP6R3, MTFP1, ZDHHC17, PXK, VPS11, CHUK, CAMK1D, CDK1, DAPK2, NPDC1, TSPAN1, PTP4A3, BNIP3L, LRRC37B, ETNK1, ZNF426, FBXO46, NAAA, HSPA6, CXXC5, KRT81, PRPF18, UBE2W, AP1S2, JAML, PLEKHO2, SPTY2D1, PLEKHA1, LTA

Column: pcbi.1010761.s009.xlsx-Epi_GEMs-V2641
Genes (43): CEP78, MAP4K5, MAML2, PDK1, CDKN1C, HAS2, DUSP10, RCBTB1, NTRK1, IGHMBP2, RAB29, NUMA1, SERAC1, HINFP, PPP1R10, STK36, GTF2IRD2B, FBXW7, SORL1, RNF19B, SWSAP1, SUGCT, SMIM1, ELMO2, CNOT6, BCL9L, TCTA, GPX2, MAP7D3, SPRTN, AASDH, LGALS7, FAM193A, DMAC2L, SCO2, GOLPH3, ZNF264, TYW5, CCNT1, KIAA0513, RBKS, TBC1D15, IFITM1

Column: pcbi.1010761.s009.xlsx-Epi_GEMs-V2642
Genes (45): DHX30, CD200, PLEKHB1, SYK, ADNP2, ZNF8, ENGASE, RASA1, ADA, SLC22A15, NAA16, WDSUB1, TMED8, ZNF836, ZNF420, MXRA8, FBXO9, SMIM1, SUPT6H, RAB5B, NR1D2, ABHD13, SNN, FAM43A, DIDO1, ZC3H18, C5orf22, SIDT2, EAF2, SAMD9L, B3GNT2, SMG6, ITGB6, TRMT13, EDRF1, SIPA1L1, C1orf21, MTHFR, TNRC6A, CDK11A, ZNF143, CPT1A, HINFP, CTSS, ENDOV

Column: pcbi.1010761.s009.xlsx-Epi_GEMs-V2643
Genes (43): ZNF880, CCDC88A, HIPK2, BRD9, CC2D1A, PRKCE, KLHL2, F8, DENND11, BMAL1, TUBE1, GALC, FGF7, EDEM1, KIFC2, DIABLO, TOR4A, SCAI, PRDM15, FAM228B, OSBPL5, NFAM1, CPNE7, TDP1, HAGHL, GPANK1, RPP21, HEXIM1, MGST2, GPRIN3, GOLGA8A, NLRP2, GADD45B, NBPF12, RRM2, GDAP2, SQLE, TMEM116, INPP4B, RUBCN, RNF19B, WWP2, IFITM1

Column: pcbi.1010761.s009.xlsx-Epi_GEMs-V2644
Genes (44): BTG2, SACM1L, SLC30A1, ZNF333, CEP128, COL19A1, MYB, SLN, RIMKLB, JADE2, HYCC1, TUBB2B, ACAT1, GATAD2B, ZNF417, PPM1M, EPG5, RFFL, TOGARAM1, DIS3L2, MLKL, TMEM144, GPR15LG, NAPEPLD, SORD, CLCN7, HSD17B7, WWC3, ITGAE, UBXN11, XAB2, SYTL3, ZNF350, SAMD9, CATSPER2, OSBPL5, MKLN1, TTC7A, S1PR5, LRIG2, NOD2, FAM221A, DZIP3, SCAMP4

Column: pcbi.1010761.s009.xlsx-Epi_GEMs-V2645
Genes (44): PUS7L, TMEM161B, HSPBAP1, DHX40, ZCCHC10, DGCR2, MRPL1, MT2A, HEATR3, ZNF461, TRANK1, RTKN2, IFIT2, VNN1, SLC49A3, TRIM14, FUOM, IL1B, RGP1, TUBGCP4, CD24, SUPV3L1, SRBD1, AP3S2, SETD1B, DYNC2I1, EP300, ZNF790, RNF144B, ACTL8, CYP2R1, TBC1D19, ENC1, LDLRAP1, CCNL2, PHKA2, SENP6, PRICKLE4, CEP120, ARMH3, ZNF780B, AP5B1, MTMR3, FZD10

Column: pcbi.1010761.s009.xlsx-Epi_GEMs-V2646
Genes (42): WWC3, ULK1, MARK2, AHNAK2, PHF21A, SLC43A2, FCRL1, PSTPIP2, PDK1, CHI3L1, UPF3B, CAMK2D, TMEM65, VPS54, ZNF75D, ZSWIM6, SLC25A35, DEFB1, VEGFA, DEGS2, MED17, ZBTB40, PDGFRA, LTBP4, SPEF2, PCBP3, ZNF707, TASOR2, ZMYND11, U2AF1L4, ZNF28, ARHGEF37, SYK, TOP2B, LPGAT1, FBXL5, DUSP4, HAGHL, ICOS, HBA1, FAM169A, POLR2J2

Column: pcbi.1010761.s009.xlsx-Epi_GEMs-V2647
Genes (41): WHAMM, NBAS, RTP4, PLCL2, TRIOBP, ZNF641, CA5B, RANBP10, SYNJ1, TOB2, SIPA1L1, NFATC2, TMEM120A, PUS7L, IL32, PIGB, ADAMTS9, RCAN1, MAPK14, NISCH, ATF3, MIDN, CLEC4C, NIPAL3, CLDN7, ZNF273, CPNE2, N4BP2, TLNRD1, ABHD18, KRT5, MED14, PPP1R3B, CREBBP, SETD1B, CSKMT, ZNF383, GIPR, TRAPPC5, FUOM, ZC3H8

Column: pcbi.1010761.s009.xlsx-Epi_GEMs-V2648
Genes (45): FRMD8, ZNF684, DYRK2, GIMAP7, ZFP30, CA11, PCLAF, RDH11, KRTDAP, CITED2, PIK3CD, IRS2, NPAT, CXorf38, ZNF765, MCM3, CCPG1, FBXO42, SLC38A9, TMEM191B, CDKN2A, BRCC3, CDC14A, SETD5, AP3M2, ADCY7, GAB1, TVP23C, ZNF317, SLC35A3, SOX4, ZFX, RBM34, CCNYL1, NEU1, WRN, DCAF8, THAP12, IKZF4, TAF1, ZNF25, TXN, AKAP10, LIPT2, AHR

Column: pcbi.1010761.s009.xlsx-Epi_GEMs-V2649
Genes (45): HPS1, DDHD2, FANK1, PRPF18, OSGEPL1, TMEM140, RAB2B, MMP19, NAGA, TRABD2A, IKBKB, SPHK2, MICAL2, JAZF1, PDPR, RERE, SLC7A6, TOPORS, KRT4, CCNB1, AMT, SERPINB3, BBC3, ZNF821, METTL4, RAB30, BAG5, RBM15, HIRA, ZXDA, EHMT2, MB, FOXJ3, RBM47, NUDT19, GPNMB, H4C3, SYNM, SCPEP1, KIF20B, TRMT13, PAXIP1, DDX51, TMEM62, MIDN

Column: pcbi.1010761.s009.xlsx-Epi_GEMs-V2650
Genes (44): CMKLR1, ZNF500, LYL1, AGTPBP1, JUP, HECA, TOP3B, PDGFA, ZNF512, ZDHHC6, PRDX1, C2CD4B, BICRAL, NOXA1, ID3, HELQ, TTYH3, RCBTB2, CYB5D2, SPATA6, CDH5, AGFG1, FANK1, MALT1, MAPK14, SLC1A7, PLEK, PARP16, LTN1, PITPNC1, SPTY2D1, ULK2, TMX3, CXorf38, RBM34, MTERF1, NAA25, SAT1, UNC119, PYGO2, ZBTB38, ZNF830, AGER, NECAP1

Column: pcbi.1010761.s009.xlsx-Epi_GEMs-V2651
Genes (44): MAN2A2, LMTK3, TRIM39, TAF4, ANKS1B, CD70, ARL4C, DNAAF9, NBPF15, SMAGP, EIF2AK3, RABEP2, DENND6B, ZKSCAN3, POGZ, LRIF1, KMT2B, TREM1, JAZF1, PMP22, GATA2, MIA2, KIAA0930, MAST4, RAB3GAP2, CCDC126, LILRA5, PAXIP1, PGBD2, CEP78, NCALD, CTLA4, ADAP1, PCNX2, LIN7A, TAF8, TMEM170A, AKAP10, PPFIBP1, REV3L, NLRC5, FAM221A, OTUD7A, HIP1R

Column: pcbi.1010761.s009.xlsx-Epi_GEMs-V2652
Genes (43): SPTY2D1, CCDC184, ECHDC2, DPYD, ERCC5, SULT1A3, RHBDD1, TYW1B, C1orf174, ZNF317, H4C16, YPEL2, ZNF225, ITGA5, ATP13A3, ZNF318, BAHD1, PXN, USP9Y, BNIP3, DAPK2, KMT5B, KCNQ1, RIF1, ZCWPW1, SLC25A42, RLF, UNC119, ASCC3, RFFL, OGFRL1, DSC2, ZNF200, AKNA, SLC6A16, SOCS2, ZNF440, MBD3, HHAT, PIGG, RARRES2, HBA1, DGKD

Column: pcbi.1010761.s009.xlsx-Epi_GEMs-V2653
Genes (42): CD38, SCLT1, ATP7A, DNAJC16, GRK5, NRDE2, CDK5RAP1, TSC22D1, PREPL, SNRK, TRRAP, SLC25A36, STS, ZSCAN25, FGFBP2, PIKFYVE, NAF1, UBR5, CDK13, SEMA4A, CYRIA, DPP8, STK11, OSBPL11, JUNB, SP4, ABHD13, SIDT2, ANO9, KRT7, HERC5, DENND4A, KIF19, F2RL3, TOB1, VPS33B, CDC42EP3, STAT6, UVSSA, ABTB3, CD226, CAVIN3

Column: pcbi.1010761.s009.xlsx-Epi_GEMs-V2654
Genes (43): STAM, MAP4K4, ATXN7L1, ZNF500, SLC27A3, LRBA, JUNB, ARMC5, SHTN1, CD9, ST3GAL5, ITFG2, GOLGB1, CEACAM21, TFCP2, RNASE6, POFUT4, LSM14B, ZNF557, MEI1, WDR37, SERAC1, SHC1, RBM45, PRG4, OCEL1, EBF1, DAGLB, PMS1, KLHL2, DENND4A, DUOX1, MRPL10, NAF1, COL3A1, PLXDC2, TMEM204, CXorf38, BLTP3B, RAD51D, SPIN2B, CD302, SNN

Column: pcbi.1010761.s009.xlsx-Epi_GEMs-V2655
Genes (46): FRMD8, CLASP1, PRKCE, KIF3A, PGBD4, MTHFSD, MIA2, RANBP9, KDM7A, DCTN4, SNAPC4, TMEM107, AMMECR1, ARL8B, EDEM1, DENND4B, RMND5A, TBC1D10B, CEP128, ELL, LEAP2, COCH, SPINK2, HIPK1, PTPRG, CTBP2, TNFRSF25, LMBRD2, CDKN2D, TMEM168, FLCN, AP1S3, ENPP4, RAB37, GBA2, CCDC126, LAMP5, NTRK2, HCFC1, AGFG1, EXD3, FCHSD1, MYO5A, USP4, INPP5F, PATJ

Column: pcbi.1010761.s009.xlsx-Epi_GEMs-V2656
Genes (41): SHLD2, FLCN, HTRA3, S100A14, RNF14, SGK3, PAQR6, KCTD13, AGAP6, RAD51B, SIGLEC10, GLYR1, CCDC144A, ABHD13, TTBK2, NBAS, UBXN2B, MIDEAS, AKT2, SEPSECS, HMGCS1, TFCP2, PARP16, MTERF1, MITF, ZBTB22, MX1, PRKACA, MVB12B, CLN8, MRPS31, FANCA, LRRC8D, RALGDS, LAMB1, ACACB, TUT1, CDK11A, TPPP3, LFNG, ZNF787

Column: pcbi.1010761.s009.xlsx-Epi_GEMs-V2657
Genes (42): CC2D1A, PTPRJ, EP300, KLK6, PDP1, TUBGCP5, HEATR1, ARRDC4, GRIPAP1, TTC22, HCFC2, RINL, TMEM267, HPS4, ZXDA, CRYZL1, ATF7IP, SEC23A, IVNS1ABP, OGT, TMLHE, MAP9, ACSL1, CKAP4, APC, LPCAT1, MRPL38, TXNIP, LTO1, RCN3, TMEM170B, KLHL17, UXS1, ZNF687, SAMD4B, DNAJC27, BICDL1, UBR2, GLCCI1, FBXO34, ZNF275, FBLN5

Column: pcbi.1010761.s009.xlsx-Epi_GEMs-V2658
Genes (45): CLN8, ZNF16, AP1AR, CDC42EP3, ANXA1, EDEM3, ZBTB33, NXF1, SPINT2, ANGPTL4, TRAF5, CD200R1, AHR, NOL9, TYMS, CCR4, LTA, TMTC2, GPANK1, NSUN6, HSPBAP1, TPRN, ZNF689, CHD8, CD83, ZNF234, IGF2R, KCNK6, KMT2D, ISG20L2, DCP1A, PDP1, GRAP2, S100A14, ETS2, KAT8, HELZ2, PRSS22, TBXAS1, CLN3, ANKRD44, ZNF600, ATE1, VPS13D, RALGDS

Column: pcbi.1010761.s009.xlsx-Epi_GEMs-V2659
Genes (45): BCL6, TWIST2, FRMD4B, ZNF517, ZBTB1, KLHL12, PACS1, ATP9B, BNIP3, THSD1, SEC24C, SERPINB5, POU5F2, STARD9, DRC8, SMPD3, ZNF544, PPIL2, ST6GALNAC6, PTCH1, EHBP1L1, GKAP1, XPNPEP3, CLEC4C, SLC26A2, SMPD1, ZNF282, BAG3, CHORDC1, VPS11, TRRAP, SCLT1, VPS54, ZNF595, PCSK5, NCOA2, RETREG1, TCFL5, STAU2, ARL17B, ITPK1, ZNF266, RAB33B, RBMXL1, SPRR2D

Column: pcbi.1010761.s009.xlsx-Epi_GEMs-V2660
Genes (47): JUN, METTL15, DYNLT2, LAG3, EPAS1, RBM41, EPB41L3, CAAP1, EEF1G, POLK, USP33, CLASP1, ATP10D, NUFIP2, OCLN, CLIP4, MTA2, PIAS3, DYNC1LI2, COL8A1, AMN1, IGFBP3, HIPK2, CCDC32, TET3, TOB1, TIGD1, NEU3, ZNF394, LMO7, NTRK2, SLC43A1, BMAL1, CENPL, SRBD1, METRNL, NUDT19, SENP5, HEMK1, BLTP3A, B4GALT1, LRRC14, ZNF567, HEATR1, PYGL, CCDC7, BDP1

Column: pcbi.1010761.s009.xlsx-Epi_GEMs-V2661
Genes (43): TSC22D1, TMEM267, HMGCR, CHST2, LAT2, PCID2, ANGPTL4, KLHL15, MTO1, ZNRF2, ZSCAN9, PBX4, SYNJ1, MCM3AP, LARP4B, CLDN3, HBEGF, QRICH1, UBE2Q1, SUSD1, CMTM4, GDF11, XIAP, TNF, USP28, LPAR5, ZNF37A, BTG2, ZNF844, FOXJ2, HSDL1, TENT4B, CPM, RFX3, TRIM73, COG8, ARHGEF7, RPS6KA5, EEF1G, CHN1, ARHGEF2, TMTC2, CWC22

Column: pcbi.1010761.s009.xlsx-Epi_GEMs-V2662
Genes (49): PGBD2, PRSS8, CCNT2, DICER1, F3, WASHC2C, TBK1, SLC25A30, MKLN1, ZNF304, PITX1, HSF4, SLC10A7, STAU2, KDR, ZBTB44, APMAP, ITGB6, ACSF3, SPRR1B, ZNF683, ANTXR2, ABCB7, SPMIP4, KICS2, MAP3K10, TDRD3, BACH1, ARPIN, CEBPD, SIPA1L1, KLRG1, GTPBP1, GRK5, GPR137B, PHC1, OGFRL1, CCP110, PAQR7, INTS8, ZCCHC10, MBD5, HOMER1, NBPF20, ZMYM5, ZBTB18, ARID1B, SMAGP, SYT5

Column: pcbi.1010761.s009.xlsx-Epi_GEMs-V2663
Genes (45): PRR14L, HACE1, CRCP, PSME4, WDSUB1, RASA1, RADX, DYRK1B, SRD5A3, ZNF253, RAF1, HOXD9, ZNF362, ZNF331, POLR3A, TET3, TLNRD1, HVCN1, ETFDH, KDM1B, TXN, SLC30A4, DNAJB1, SFSWAP, TXNRD1, NBR1, PARP10, MYBL1, LIPT1, ACSS1, CLSTN3, ZNF678, TMEM191B, SLC25A20, ZNF37A, NAB1, NEDD1, DENND2C, ARHGAP24, PKN2, ADPRM, NVL, CAMK1, GK, SMAD5

Column: pcbi.1010761.s009.xlsx-Epi_GEMs-V2664
Genes (44): PRPF39, METTL15, VPS50, MYLK, DOCK5, KCNG1, CREBBP, BRAF, CALML3, RNASE2, ZNF688, SLC5A3, LY6G5C, LSR, ABHD18, PLPP5, FBN2, RPAP1, MED17, NBPF3, ZMYM5, CHM, BICD1, LILRB3, KRABD5, PRR5, MAP3K11, TMTC2, CHSY1, CYP1B1, NPRL2, CPE, CENATAC, SS18L1, H4C16, DPF2, MFAP2, DUSP18, TAFA2, SYNE2, PRRC2A, PIK3R3, RNF6, RBM14

Column: pcbi.1010761.s009.xlsx-Epi_GEMs-V2665
Genes (44): MAPRE2, PTGR3, STAMBPL1, UGGT1, CLEC11A, ERGIC1, VEGFA, HEXIM1, HEATR1, STAG1, ZCWPW1, NAA16, WIPF2, MMP7, ZBTB43, UPF3B, SFRP2, FHIP2B, APCDD1, TMEM120B, ZNF875, SMG5, TANGO2, FAM117A, IGHMBP2, KRT81, TRIM58, ZNF644, DMAC2L, CLCN6, C5orf22, PRKX, PLCL1, PRCP, ID2, IPMK, CHRNB1, ZNF510, ARRB1, SH2D3C, SOD2, RESF1, KBTBD11, ARMCX4

Column: pcbi.1010761.s009.xlsx-Epi_GEMs-V2666
Genes (38): SLC16A4, MMGT1, MADD, ZNF445, SLC38A7, FBRSL1, TK2, SCYL2, TUBD1, SLMAP, TSPAN13, OAS2, IFIT5, OSGIN2, TBC1D15, RHOB, FKBP11, PELI1, BRD9, SDC1, SLC4A8, PM20D2, TUBGCP6, TPM2, PTGES, C15orf40, ATR, SNX18, RPS29, SHROOM1, LIPT1, PLCG1, HUWE1, DNAJC16, MROH8, PRKCH, TMED5, STK11

Column: pcbi.1010761.s009.xlsx-Epi_GEMs-V2667
Genes (41): SAP30, MARK2, TRIM66, JARID2, ARMC7, ACCS, CTDSPL2, AZI2, DUSP10, IRAK2, MTREX, PPIC, PPP1R14A, ADAMTS1, FRMD3, AGO3, KRT18, PTGDR, SULT1B1, SH2B1, IER5L, LGMN, SDR42E2, SELENON, CCDC80, NSF, IGFL2, ACADSB, FAM177B, SPAST, WDR48, CWC25, CLEC14A, NDRG2, MMS22L, SLC26A2, ETV7, MIB1, ATP1B1, PRKD3, INTS15

Column: pcbi.1010761.s009.xlsx-Epi_GEMs-V2668
Genes (45): DYNC1LI2, AHR, COQ7, GGT1, PIK3R3, PTGES, CEMIP, SH3TC1, HDAC10, P4HA2, ZNF84, KIF1B, NRG1, CCDC14, TRMT6, ITPRID2, SETBP1, IKBKB, MTMR6, FGFBP3, TSPAN13, AGO3, SAP25, FBXL4, SLC36A4, CNOT11, CTSD, MPP7, AGFG1, CDKN1A, ATXN2, MYADM, POGLUT1, MCF2L2, IFI44, VPS11, R3HCC1L, MZF1, SLC18B1, ETV7, P2RX7, SWSAP1, WDFY3, UBR4, LZTR1

Column: pcbi.1010761.s009.xlsx-Epi_GEMs-V2669
Genes (46): RIPK3, GCHFR, ATG7, AKAP8, PRKAR2A, CFAP410, CCDC142, NAGA, ENDOV, GATA2, SCAI, MCOLN2, FAR1, ANKHD1, GPHRB, TMEM120B, WDR59, S100A12, XPO7, BBIP1, CBL, CASC3, SPRR2B, DHX37, PNPLA2, UNC13D, ZBTB22, WDR44, SLC8B1, SULT1A1, OGG1, TRUB1, ATXN7L2, CHST2, ZFAND2A, SERTAD3, ZNF595, RPUSD2, ENTPD4, DOT1L, TACSTD2, LIN37, ZNF77, SKIC3, ABHD2, LZTR1

Column: pcbi.1010761.s009.xlsx-Epi_GEMs-V2670
Genes (46): INTS3, RETN, SERPINB8, GRN, DDX60, DUSP18, TFPI, ZCCHC24, TTL, BRICD5, LMCD1, TSC22D2, MPP7, C2CD5, CNBD2, MID1IP1, RYBP, TNFRSF12A, PTER, SPRTN, ZNF383, WDR37, C12orf76, ADGRG1, DSP, APOBEC3H, LTF, APP, TCOF1, SEC31B, PLXND1, SPATA33, NUP43, SMYD4, SNX9, ACTA2, NDST2, LIM2, MSI2, EEF1G, FOXO3, HDIP1, C1orf56, PTCH1, ZNF282, SRBD1

Column: pcbi.1010761.s009.xlsx-Epi_GEMs-V2671
Genes (46): CXCL2, PGAP6, PIK3R3, NOL9, NSUN3, PDE12, MRPS31, RNF138, ZNF134, LIMA1, ITGA6, BRD1, EXOC8, TTC21A, TMPRSS2, LLGL2, ERO1A, ACTC1, CTTN, ZC3H8, COG3, PXYLP1, ERAP1, FUT4, PRMT9, RAPGEF1, RBP7, NFIB, CLSTN3, MESP1, PCYT2, LMNA, APPL1, SCAF8, ANKRD49, ASTE1, TIMP1, MMAA, ATG13, RRN3, EIF5AL1, NEK7, WIPF2, TAB2, PEX39, INTS1

Column: pcbi.1010761.s009.xlsx-Epi_GEMs-V2672
Genes (45): PTAR1, TIGIT, CDYL2, STN1, HIC2, ZNF597, TNRC6A, WIPF2, POSTN, CCNT1, ZNF839, CRIM1, NUP58, H1-2, R3HCC1L, PPP2R5A, ZNF354B, KAT7, ZNF684, ZFAND2A, ZMAT1, RAPGEF2, TANGO2, CBLB, GTF2H2, IGFBP3, RBSN, CTSC, CD72, DRC12, TTLL4, ZNF345, MAP3K8, SBSN, TENT4B, TRIM73, LACTB, TTF1, SPMIP4, AP5B1, FXYD3, RGS4, ZSWIM8, ITIH5, ZNF107

Column: pcbi.1010761.s009.xlsx-Epi_GEMs-V2673
Genes (43): H3-5, ZNF514, LTB, ZBTB26, AP1M1, SLC25A42, CCDC88B, HSPA1B, ZNF516, PUS7L, MARK2, SEMA4A, SEC24B, DUSP6, TUBB6, USPL1, CCDC142, ACOT7, TARBP1, RRAS2, LPCAT2, CNTNAP3B, RFX1, CLDN3, DRAXIN, SAMD8, CIC, CYP2R1, ZNF266, ENO2, GNA13, IFI27, OTULINL, CEACAM1, ERN1, SDE2, LRBA, APC, SNX27, CCDC7, CRYZL1, LAMB1, BRPF3

Column: pcbi.1010761.s009.xlsx-Epi_GEMs-V2674
Genes (47): SMYD4, TNFAIP2, CPEB3, HSPA1L, TUT7, DRAM1, CEMIP2, PPM1N, CCNY, CEBPB, UIMC1, DHX40, ANKRD22, ZNF182, KLHL15, KBTBD2, ZC3H10, HYCC2, CAPN12, C2CD5, ETV2, HELB, ZNF37A, DCAF5, GNA13, KPNA2, PPTC7, SH2D3A, ZNF605, PHKA2, NFIB, ZNF684, LAPTM4A, SLAIN1, SNX18, PIGA, MT1X, HDDC3, CTSC, ZNF100, XPO4, ZNF8, LMBRD2, TDRD7, PCMTD2, SLC38A9, EPC2

Column: pcbi.1010761.s009.xlsx-Epi_GEMs-V2675
Genes (49): H4C5, AP3M1, GNL3L, LTF, SIRAL2, MMD, C18orf32, WASHC1, CLEC2D, MT1F, SP2, PGBD4, LACTB, DNMT3A, CCNB2, NBPF15, SPMIP4, SOCS2, HIF1AN, RGS4, TAF3, RCBTB2, DMTF1, TDRD7, RREB1, ADHFE1, ZNF773, CKAP4, DGCR8, WDR89, ACOX1, PLPP3, SLC7A5, RNF135, THAP6, LSR, POLR1F, RNF43, GPRC5A, ZBTB7B, GALK2, NLRP1, CYP2R1, GPAT4, DLC1, SLC9A6, OSBPL5, BCL2L1, ZNF33A

Column: pcbi.1010761.s009.xlsx-Epi_GEMs-V2676
Genes (42): KIZ, AMT, SLMAP, PLXNC1, RNF113A, CYSRT1, APOBEC3G, DYNLL2, PRMT9, ULK4, MBTPS1, MFSD11, ASNS, PRKAR2B, RDH10, ZCCHC2, OGFRL1, ACP3, CRTC2, ZNF354B, TMEM191C, MYL5, AHCYL2, MRPL53, STARD3, HSDL1, OCLN, LMTK1, BRD1, PLCL2, GPM6B, CHST15, DGAT2, MGST1, PEX26, C5AR2, TIPARP, LRRC8C, GPS2, RASA2, STIM1, CNFN

Column: pcbi.1010761.s009.xlsx-Epi_GEMs-V2677
Genes (44): EXOC8, ACSL4, VSIG4, ZNF721, AP1AR, KIAA1328, SMOX, GXYLT1, MLYCD, PPP2R5E, ZNF879, EEF1G, AP3M1, SAMD9, RABL2A, CLDN1, ZNF525, MALL, HEATR1, DHX58, OBI1, TMEM168, MID1IP1, TCOF1, UGDH, EPS15L1, ATP6V0A2, ZNF592, ING1, DCN, H3C10, SRGAP2B, INTS4, METTL4, VPS18, CCNY, CTCF, MOB1B, CCDC30, NAA40, EEIG2, PRKCA, VCPKMT, NAIP

Column: pcbi.1010761.s009.xlsx-Epi_GEMs-V2678
Genes (43): GLCCI1, BOLA2B, CXCL14, CSNK2A2, MTMR1, ADAMTS4, YTHDC2, CCDC97, DHX30, COXFA4L3, DENND2C, MAPK14, SNAPC4, SACM1L, MIDEAS, CASD1, B3GNT2, SPRTN, CRYZL1, C18orf32, PLPP3, SF3A2, WDSUB1, ATP7A, ABHD10, LRIG2, RNF111, FGF7, CMTM8, ENDOV, TMEM116, IER5, AGAP4, CAV2, TUBGCP4, ARIH1, GGT5, FCMR, TP53INP2, SIT1, CTSG, EPHX2, XCL1

Column: pcbi.1010761.s009.xlsx-Epi_GEMs-V2679
Genes (45): B3GNT7, TBC1D15, CDKN2A, LAMB1, LTC4S, SCO2, ITGB6, SLC25A30, NKG7, FBLN2, KRT14, RASSF7, BMI1, CCNYL1, ZNF222, ASS1, DGCR2, PANK3, CD72, KLRC4, SYNE1, LIMK1, ATG16L1, LRRC75A, MARCKS, ANKRD49, COG1, GNB5, BKGD, PAQR8, SPINT2, FBF1, IDE, DIS3L2, ULK2, PPM1L, ANKRD44, B4GALT5, P4HTM, CDK11A, ICE2, CDH11, PLAT, LCAT, AP4S1

Column: pcbi.1010761.s009.xlsx-Epi_GEMs-V2680
Genes (45): ULK4, CPNE2, UNC119, DHFR2, ADGRF5, NR2F1, TMCC1, WASHC4, ACTA1, GIPR, SP3, BEX5, RAD54L2, GJA4, SNED1, SLC39A9, H2AC6, CABLES2, TIMP1, ADM, TCTA, TDRD3, TTC22, TLR2, TMEM131L, STAT2, EXOC3, GGT1, USP36, PNMA5, TRAPPC8, TNFRSF10D, TNNC2, ACAD8, C2orf69, MPRIP, RND3, GZMA, HSPA1B, SELENOP, ZNF689, CXCL12, ANK3, SDC4, CLASP1

Column: pcbi.1010761.s009.xlsx-Epi_GEMs-V2681
Genes (39): ZNF84, SDR39U1, IQCB1, DBT, C2CD2L, HACE1, KLHL24, PLEKHG3, GALNT11, PHKB, INPP5F, TMEM192, SEMA3A, PHKA2, WIPF2, IER3, H2AZ1, STAM, FCMR, ZNF92, DCAF5, ZNF514, ZNF567, GNAQ, APOD, TCP11L2, OTOA, SIPA1L3, XAB2, U2AF1, MAPK14, USP32, CD1A, IGFL2, TUBA1C, ABCB7, COL1A1, EEIG2, AQR

Column: pcbi.1010761.s009.xlsx-Epi_GEMs-V2682
Genes (47): CHSY1, KLHL21, SAMD4B, SKI, AP3M1, C2orf68, LEAP2, NUP214, DDHD1, CNST, EXOC6, CDK5RAP1, ZNF605, POFUT2, PLCG2, SECISBP2L, TRIM21, STAM2, RXRA, ZNF200, SPATA20, QTMAN, AP3M2, RNFT1, JMY, ZNF526, CDC14A, RUNDC1, ZNF296, TAF13, SNX18, SIN3B, ICA1L, DNAJC27, CSTA, ZNF148, DUOX2, ZCWPW1, ETV1, CEMIP2, SHROOM1, CD81, THAP1, UBOX5, LRRC32, IL23A, SEC24C

Column: pcbi.1010761.s009.xlsx-Epi_GEMs-V2683
Genes (42): CREM, ZNF273, NATD1, IL24, ARPIN, ID3, LGALS1, KCTD12, IRF7, SRGAP2, RFESD, KIFC2, ZNF75D, ARHGAP1, SMKR1, MAP3K12, CLN8, MPZL2, TBC1D2B, BMPR2, DSE, HES1, STK38L, IDO1, CD200R1, BCOR, ZNF362, FXYD1, C9orf72, WDR83, TUT1, VEZF1, NOP9, NUP160, SLC7A5, CXCL14, FAM8A1, ZNF181, PRRC2A, ATF3, HAL, RAPGEF6

Column: pcbi.1010761.s009.xlsx-Epi_GEMs-V2684
Genes (45): ZNF14, CAAP1, ANKRD27, REM2, PGGHG, PRDM15, DNAJB1, ESM1, IL6, USP19, TRIM11, SYNGR1, PTX3, ARRB1, CNNM3, NBPF15, PDP2, SLX4, AKTIP, NAA30, MT1X, RBM12B, SPOPL, YTHDC2, MRE11, RELT, SMURF2, TTLL4, RANBP2, ZNF420, DUSP6, XPO7, LTB4R, BCO2, ZNF700, SNIP1, TBCCD1, SLC16A4, RNF138, RFFL, RALGAPA2, HES4, DNAJB4, FSCN1, SLC33A1

Column: pcbi.1010761.s009.xlsx-Epi_GEMs-V2685
Genes (43): MBD3, C2CD3, MROH1, SAMD1, MPPE1, CRLF3, CDKN1A, FUCA1, S1PR5, PHF8, MAN2C1, TRIM5, ZNF700, HSD17B7, KBTBD7, HOXD9, SAMD8, MIA2, FAM117B, APOBEC3G, MME, KLHDC10, ID3, ARHGEF9, PTAFR, CNFN, LAG3, COG2, PTPN12, PPP4R3B, CSF2RA, APBB3, ATXN1, ZFP90, NELL2, TMEM209, NEK5, KLK1, KIF3A, WDR26, ZNF830, MEPCE, MROH8

Column: pcbi.1010761.s009.xlsx-Epi_GEMs-V2686
Genes (44): MAML2, TOR1AIP2, AMTN, TSC1, EGR3, SYNE2, ACYP2, ANKRD49, WAPL, TRIM21, KDM6A, UBXN11, OXR1, PDLIM4, BAG3, CD101, P4HTM, USP28, KMT2B, FNDC3B, GGT5, PIGN, SOCS7, ZNF689, MEX3C, PDPR, PLEKHF2, BBIP1, ZNF227, CREB5, TAF8, MKNK1, ANKRD37, TCAF2, PLEKHH2, ZNF273, NAB1, CBLL1, NMB, SCX, USF1, GATAD2A, KYNU, PIGB

Column: pcbi.1010761.s009.xlsx-Epi_GEMs-V2687
Genes (46): SIMC1, EBLN2, ZNF644, NOMO1, STAT6, DLC1, TUBA1A, RBM22, ZNF200, NNT, ABCD1, SLC2A13, STYX, SGSM2, PRKX, C6orf132, BKGD, BIRC3, ATP5MGL, EDEM3, SYTL2, ZNF512, CIMIP2B, PLXNB2, PRR5, PER1, VPS39, PIAS3, MRPL1, ZNF14, CPE, CYP27A1, CCDC126, PDK1, TNNC1, TRAPPC8, H2AC20, ZBTB41, SPIN4, SESTD1, HYPK, SPRR2E, ANPEP, ZNF440, TOP2A, RABEP2

Column: pcbi.1010761.s009.xlsx-Epi_GEMs-V2688
Genes (48): KRT6C, PHF7, CD248, R3HCC1L, ADGRG1, ITPK1, VPS50, DCLRE1C, SLC17A5, KCNJ2, TRIM25, VSTM1, POLR3A, PSEN1, C5orf63, TFCP2, NFKBIA, INHBA, MAP2K4, ADAMTS9, VPS33B, MAP2K6, ZNF200, KCNK6, ZNG1B, VIPR1, COP1, GPD2, PPIL2, SLC25A20, SPTSSB, AGTPBP1, SCPEP1, ZC3H7A, ZNF845, SNX27, PIAS2, CCAR2, SAMD3, RUFY2, TOP3A, ATMIN, ZNF692, KIAA1328, IL32, CDK19, CCNK, ZKSCAN1

Column: pcbi.1010761.s009.xlsx-Epi_GEMs-V2689
Genes (43): ZNF419, PRKAA1, MYCT1, LASP1NB, CCNK, CD40, PIGN, HDAC4, ACER3, COL17A1, USP11, RPAP1, ABCC10, TMEM120B, RNF39, ATP5MGL, KMT5B, DENND4C, SPRR2F, ATF7IP2, PIAS2, IQSEC1, C5orf22, MT1G, KRT81, WDSUB1, TOGARAM1, SRRT, SUPV3L1, ERN1, ITPK1, SAXO6, CXCL12, BCO2, ANKRD35, PBX4, EED, EP400, C5AR2, RHBDD1, DAGLB, GNPAT, EIF2AK3

Column: pcbi.1010761.s009.xlsx-Epi_GEMs-V2690
Genes (44): ZMIZ1, RFX5, WRN, CXCL1, TC2N, PPP1R3E, TTC31, RYBP, KIAA0586, ITGAM, MGST2, HGSNAT, SH2D2A, APOOL, RAB3GAP1, C1orf21, NKRF, SULF1, PCID2, ZNF587B, ZNF281, PCED1A, IFI30, MYCL, NFE2L3, ETFBKMT, AKR1C1, NCF1, ZNF184, KDM7A, CUTC, ARL8A, ZNF529, RAP1GAP2, GDF15, SCN9A, LAMA4, AP5B1, TMUB2, SEC31B, CCDC18, MAPDA, MAP4K2, LEAP2

Column: pcbi.1010761.s009.xlsx-Epi_GEMs-V2691
Genes (43): GBP1, MAN2B1, SLC36A4, CDCA7, ZSCAN25, EDN2, C2CD2L, PRKACA, BRD3, TCEANC, JSRP1, IL1A, E2F5, TNXB, FCMR, TRAPPC14, SYNC, VPS36, WRN, MNT, ZNF430, ADTRP, NSMAF, ITGAE, GTPBP1, TSGA10, RXRA, PIGA, RASA4, TOR1AIP2, TIFA, TMEM260, INTS4, MIOS, MOB1B, CC2D1A, PLAC8, RFFL, FAAP100, PIGM, NR2F2, ABHD18, TGFBI

Column: pcbi.1010761.s009.xlsx-Epi_GEMs-V2692
Genes (47): MCTP2, PCMTD2, AGO1, ZBTB43, ZNF74, C3orf62, PPP6R2, HOXB2, VCPKMT, RFX3, PIM2, UBE2Q1, JUN, DRC12, PPM1K, HEATR1, WDR83, FAM221A, HIGD1B, ATG7, ANKRD13A, CD96, ZNF554, CENPF, TIPE1, ABL2, ATF1, PIK3C2A, RUNX1, PURA, ARHGEF2, GK5, STRN4, PLEKHM1, TNFRSF25, CLEC16A, CISH, PPP1R9B, RBM43, ATP7A, QRSL1, BOLA2B, KLHL20, ZBTB49, HIPK2, NADK, RAD17

Column: pcbi.1010761.s009.xlsx-Epi_GEMs-V2693
Genes (47): SLC25A44, VPS41, ZNF562, APCDD1, SPIN4, TAOK2, NICN1, MXD1, ZNF184, PCMTD2, COL6A2, TCN2, MTFP1, HIP1R, RHBDD1, ZNF638, ZSWIM8, UBQLN2, ZNF8, ACAP3, TRIB3, PSAP, ANKHD1, TIMD4, MOAP1, SP3, MIIP, NOTCH2, TRAPPC8, YLPM1, TBP, CA5B, LTO1, APBB3, MKNK2, HMGB2, RUFY1, ZNF891, FAM184A, QSOX1, RAB4B, SLC38A9, ACSL4, APC, TTLL4, ATAD2, HEG1

Column: pcbi.1010761.s009.xlsx-Epi_GEMs-V2694
Genes (46): ATP6V1B2, NAF1, RPL3, HP, FOXK2, DIPK2B, CHORDC1, ZNF518A, CDC42EP3, STAG1, NECTIN4, TLR6, MGP, TNFSF4, THEM4, ZNF136, SESN1, CLDN14, CALHM6, RANBP6, TIA1, GALNT11, MITF, ZNF597, RNF113A, LHFPL6, CRTC3, MTREX, JHY, IP6K1, PFKFB4, REM2, IFIT5, NPW, KLHL12, MTMR12, MAP4K4, TMEM181, PDE12, LRCH3, PILRB, TRAPPC11, RGS14, TK2, MTA2, BCDIN3D

Column: pcbi.1010761.s009.xlsx-Epi_GEMs-V2695
Genes (44): MYLK, SULF1, ATP8A1, TNFRSF9, CCNG2, PHKA2, LTB, PPP1R21, TRAF3, LRRC8C, PDLIM5, PDP2, ACADSB, HDDC3, WARS1, SPRR2G, CCNY, BLTP1, LEMD3, RRM2B, ITPK1, GALT, ZNF605, CAVIN3, CRADD, ADAT2, PMEPA1, LRRC8D, SHLD2, METTL15, PLK2, RMDN2, ZNF567, CD81, ZFPM1, RALGAPA2, NBAS, AKAP10, STRADB, FOSB, ME2, CCDC174, TAPBPL, PPP2R2B

Column: pcbi.1010761.s009.xlsx-Epi_GEMs-V2696
Genes (42): ASPHD2, ATG16L1, ARHGAP27, COL17A1, CCPG1, RAB13, DCAF16, PPP1R21, PHF12, SLC6A6, DNHD1, APLN, NPEPPS, ASS1, CDKN2A, IRAK4, CCDC7, TLK1, IFI44, TBC1D31, PGBD2, UGCG, MRPL1, ARMC7, PLEKHM1, PTBP2, THBS1, CDK12, SRCAP, YOD1, SOD3, NUP43, BACH2, GPALPP1, GADD45B, ZDHHC18, ITPK1, ZRSR2, RIMKLB, ABHD13, TNRC18, SLC2A13

Column: pcbi.1010761.s009.xlsx-Epi_GEMs-V2697
Genes (41): USP20, AP1S3, HSPA1A, ACP6, RFX1, ATF7IP2, MAPK8IP3, ZNF845, ING1, PDZK1IP1, PRPS1, DDX51, C21orf91, ZNF467, ZNF445, TINAGL1, MSL2, XYLT2, MESP1, GMEB2, ZNF821, SMARCC2, ULK4, CEP120, ZNF397, SZT2, PRKAG2, PPP3CB, MMD, UGGT1, AKAP17A, CRCP, PHLDA1, IL1R1, ZNF44, DMAC2L, PPTC7, ZNF264, IGF2R, ARHGAP35, AKAP5

Column: pcbi.1010761.s009.xlsx-Epi_GEMs-V2698
Genes (46): CMTM8, KICS2, HEXD, NAGA, DXO, ORAI2, GCLC, SLC17A5, TREM2, GALC, FHOD1, PCIF1, PERP, MAGT1, TSPAN5, CYP1B1, MSI2, TMEM161B, TMEM41B, RPS6KA3, POLL, CALHM6, SLC20A1, SLC43A2, DENND10, RBKS, CDC14A, ZNF264, MTF1, DEGS2, MIIP, MSL1, GALNT6, TRANK1, KRT6A, NOMO3, DENND6B, ADAM12, ZMIZ1, KRT78, APLN, RCN3, CAPN12, UVSSA, MIA2, DNAJC5

Column: pcbi.1010761.s009.xlsx-Epi_GEMs-V2699
Genes (42): PGD, VPS18, STX3, CENPL, VPS39, C2orf42, ISG20L2, IRAK4, SP140L, ARID3B, KMT2B, CCDC126, STRN3, ZNF253, ETV2, ZXDC, DCAF8, ARHGAP12, TRAF3, SLC35E1, NDRG2, ADCK1, TULP4, MAVS, DUSP18, DUSP28, EDEM3, NCOA1, ZNF582, YJEFN3, TRABD2A, ZNF570, SS18L1, CORO7, JUP, PSEN1, INO80B, SAP30, RNF141, STC2, EML2, DAGLB

Column: pcbi.1010761.s009.xlsx-Epi_GEMs-V2700
Genes (44): ELMO2, CDK19, ZBTB24, KLHL27, SPIN2B, FEZ1, TUBB, ZDHHC20, VIPR1, TRMT6, AGFG2, HBA2, YOD1, STEAP1, PRR14, PHACTR1, SEPSECS, CUTC, GCSAM, RGP1, STK39, SIRPA, BTN2A1, DENND6A, PPP1R21, KIAA0513, ZNF256, SMAD1, CNNM3, POLD4, ETFDH, USF1, BCAS4, ZNF302, ALDH1A1, MAP3K1, KRT16, SYT11, RESF1, PLEKHB1, EIF5A2, RNF169, LPAR5, PBX2

Column: pcbi.1010761.s009.xlsx-Epi_GEMs-V2701
Genes (45): AGL, ARIH2, PIK3R1, LTN1, FMOD, HSPG2, NPEPPS, DOP1B, LYN, ZNF37A, ZNF518A, FCGR2A, P4HA1, SUN1, SGSM2, NAGA, CUL4B, PCMTD2, NRP1, SLC38A12, LYL1, PRKAB2, TAF1C, ZNF510, ALKBH6, AKAP10, MGA, SIDT2, PRSS8, METTL22, FCAR, CACNA2D4, ABHD10, RAD54L2, WDR5B, PRKD3, MRPL1, ACTG2, GK5, MAP2K6, CR2, DHFR2, IDO1, CATSPER2, CSF2RB

Column: pcbi.1010761.s009.xlsx-Epi_GEMs-V2702
Genes (50): SYTL2, WWP2, ZBTB21, RCHY1, KMO, ANKRD22, KRT6B, HSPB1, SERF1A, IFI27, ANKRD36, DHX40, ZNF605, ZNF212, KRT8, KIF2A, HSD17B7, BLOC1S3, SEC24C, H2BC11, CBR4, BTAF1, ZSCAN5A, ICA1L, SLC4A7, INTS8, ZNF646, ZNF524, TSPAN2, IL36RN, AASDH, STAM, PDE7A, PGAP6, COG1, LMTK1, ZNF692, CLASP2, LYRM1, MACIR, EAF1, STK11, SERINC2, ZCCHC24, GNB5, DPF2, LIMS2, PTPN12, NACC2, HERC6

Column: pcbi.1010761.s009.xlsx-Epi_GEMs-V2703
Genes (46): R3HDM2, RBL1, KLF11, MRPS31, KIDINS220, ABCA7, UMAD1, OXNAD1, NKAPD1, RXRB, ZNF248, EP400, CTHRC1, SPRR2G, ATF3, GPM6B, DIP2A, ZNF384, AGGF1, LYPD3, EVI5L, PHTF2, CYP24A1, SAXO6, PABPC3, CHD3, KDR, SMC1A, HSPB1, ZBTB14, CYB561D2, NEK4, F8A3, THAP2, TAOK2, IFI44L, UIMC1, KIF20B, BEX3, NUAK2, GOLM2, PHC1, IL4I1, PEX6, TARS3, ARAP2

Column: pcbi.1010761.s009.xlsx-Epi_GEMs-V2704
Genes (45): XPO6, CHKB, SRGAP2, RETREG3, PRKACA, WNT5A, PIM2, SUGP2, ZNF324, INPP4A, EIF3C, C5orf22, TMEM229B, CRIM1, IRAK1, RAB11FIP4, TSPAN4, DMGDH, FHL3, FAM8A1, FBXO9, XPC, STXBP3, NOMO1, TNK2, BAHD1, ASCC3, MAFK, ADAM28, ACOT7, WDR44, MMAA, TRAT1, SUPV3L1, ZC3H4, KIF21A, TMEM260, NPIPB15, SKI, TAS2R4, SP2, PBX2, FLOT2, IGFBP3, BEST1

Column: pcbi.1010761.s009.xlsx-Epi_GEMs-V2705
Genes (43): RNF39, MXD1, SGSM2, CUL5, USP20, HERC3, UVRAG, RAB27A, MMP19, RUNDC1, SETDB1, ANKRD52, DNAJA4, TRAFD1, ZNF684, TXN, DIS3L2, PROX1, NKAPD1, SOCS5, AK9, CLIC5, HMGB2, ZBTB34, IL7R, MADD, DOCK5, STRN4, FCMR, IFI27, TSLIG3C, CALD1, CALCOCO1, SPRY1, DUSP2, TFCP2, VPS41, C1QA, CUL4B, VMAC, NEK7, RUNX3, CSF2

Column: pcbi.1010761.s009.xlsx-Epi_GEMs-V2706
Genes (47): PTPRS, SNX14, ELMO2, RTP4, N4BP2, KIFC2, GCNT2, AKAP17A, ZBTB35, FGD3, SKIC2, RNPC3, CAPN10, RBM26, TRAF6, UBR3, PLK1, NEK9, ARIH1, AP1G1, RFX5, OAS1, TIMP1, ZNF91, EXOG, RBM45, ITGB2, TIPE1, SLN, IGFBP4, CDK11A, ZNF605, OLFML3, IKBKE, SP2, RPS3A, GRIPAP1, SPHK2, ASCC3, TMEM260, TTC39B, APOL2, OVOL1, ZNF790, ZBP1, SGF29, IKZF4
